Paper: PMC11868816
Source: Rummagene, which extracts columns of genes from supplementary tables. Genes are given as human symbols even where the study used another organism, and not in the table's order.

Column: fendo-16-1456273.nxml-Table_1-Phenotypes
Genes (7): AMH BRD2 CHIC2 PLOD1 SHBG SULT1E1 TTL
